Gene lists read by software from the paper's tables and supplementary files (Rummagene). Names were converted to human gene symbols, whatever the organism studied; row order is not kept.

Genes (5): CA1, CA3, FUT1, MAX, TBXT
Column: 216_2012_Article_6425.nxml--Area
Caption: measured using X-ray fluorescence microscopy are presented, as Spearman’s rank correlation coefficients, in Table **4**  The Spearman’s rank correlation coefficients obtained at the confidence level of 95 %CA1MAXTCA3DGH

Paper: PMC3501183
